Gene lists read by software from the paper's tables and supplementary files (Rummagene). Names were converted to human gene symbols, whatever the organism studied; row order is not kept.

Genes (13): CDX2 SOX15 SOX2 TFAP2C POU3F1 ESRRB RBPJ JUNB ELF5 KLF5 EOMES SOX21 MEIS1
Column: 41467_2025_60417_MOESM1_ESM.pdf-3-Unnamed_0

Paper: PMC12126495
